Paper: PMC12895959
Gene lists read by software from the paper's tables and supplementary files (Rummagene). Names were converted to human gene symbols, whatever the organism studied; row order is not kept.

Column: 42238_2026_391_MOESM2_ESM.xlsx-HCT116-Differentially_expressed_genes
Genes (171): KRT39 KRTAP2-3 NRP2 IL21R PROSER2 LIAT1 DCLK1 SGIP1 PLGLB2 EMP1 TACSTD2 ARID5B ARID3B ZNF546 H3C10 ODAD4 SLC1A4 ADGRF1 H4C8 DUSP5 ALDH1L2 CALCRL WNT7B CST6 DDIT3 H2BC17 GPR15 KRT80 KLRC4-KLRK1 TLR1 CHAC1 NUPR1 MYPN ZCCHC12 CSTA EFCAB6 TNNT2 KRT34 TMED7-TICAM2 H2BC4 SIPA1L3 ASNS MYRIP GJB3 OPN1MW MYL2 CYP1A1 PLPPR4 ETS1 MMP7 MGLL TNFRSF9 H4C2 DNAH5 TMEM154 HSPA1A ABTB3 PBX1 H2AC17 C1orf116 H3C2 H2BC13 TRIB3 RIBC1 IL20RB SEMA7A NAV3 IFIT1 DNAAF19 PSAT1 H2AC7 ANKRD62 CD68 TSC22D3 SEMA6A IFITM1 H4C1 LAMB3 NPR3 TSLP ELF5 SERPINB7 IKZF2 AXL ALDH1A3 INHBE BCAR3 RERG H2AC11 HLA-DRA SELENOP C11orf68 FGF1 NCAM1 CYRIA CRPPA DHRS2 SERPINE1 MDGA1 MTTP H2AC14 ALS2CL ADAMTS16 IFFO2 H4C4 KRT15 GAS6 H2BC14 KLK5 TIPARP WNT9A KRT7 CEMIP OR2A7 HKDC1 HTR1B NICN1 PRR4 AMT SPX TMT1A EDAR CACNA2D1 GALNT5 MEIOSIN F3 RHOU RDH12 EFCC1 FAM167A ETV1 CCN2 GALNT4 LRRIQ1 SERPINI1 AZGP1 NT5E FOSL1 SLC7A11 STAT4 MDH1B PTGS2 FOXD1 DNAI7 WNT7A DAPP1 LONRF2 CALCB GBP3 AGPAT4 CPA4 H2BC7 H4C3 ANGPTL4 NLRP4 KRTAP2-4 ARTN SAMD15 ANXA9 VCAN SPOCK3 GDA DDIT4 ARRDC4 ELK3 EPHA7 H3C12 H2BC11 PCK2 ID4 LTBP2

Column: 42238_2026_391_MOESM2_ESM.xlsx-HCT116-Unnamed_8
Genes (7): TNFSF18 KRT7 ANGPTL4 CYP1A1 NRP2 ARRDC4 CPA4

Column: 42238_2026_391_MOESM2_ESM.xlsx-HCT116-Unnamed_12
Genes (45): MYPN ALDH1A3 F3 CYP1A1 GCOM1 SERPINE1 ALS2CL KRT15 C1orf116 OR2A7 NRP2 POC1B-GALNT4 MMP7 ARRDC4 FOSL1 SEMA7A CSTA GDA LONRF2 H4C5 TMT1A KRT7 KRT34 HAS3 EPHA7 SPX KRTAP2-4 KLRC4-KLRK1 KRTAP2-3 SERPINI1 GALNT5 EMP1 KRT80 TIPARP BCAR3 SELENOP CPA4 ADGRF1 ABCA12 TACSTD2 ETS1 SLC37A2 H2AC7 MGLL CALCRL

Column: 42238_2026_391_MOESM2_ESM.xlsx-DLD1-Differentially_expressed_genes
Genes (130): ABCC3 H2AC13 BEAN1 FGD5 IL6R ERP27 H3C7 BICC1 CSF2 H2BC4 MDH1B TGFBI PDE2A TRIM31 H1-3 UGT1A1 FTH1 CDH7 SEC24D PDK4 ELF3 ABCA4 CYP1A1 NOX1 GOLGA8T H4C13 H2BC18 TMCC3 H2BC7 H3C14 H3C11 EMP1 H1-5 DHRS3 H2AC14 PSG9 FAXDC2 RIMBP3B TIPARP SPOCD1 PRADC1 KBTBD8 NEURL3 RUBCNL SLC7A11 CD22 MYLK MXD1 MT2A SLC2A12 ACTRT3 HCN2 HSPA5 H2AC4 DAPK2 KRT15 MYZAP ANGPTL4 GPX2 SQSTM1 JMJD7-PLA2G4B AHRR KLHL13 CENPS-CORT CLIP2 H3C13 CCNE2 FBXO32 RNF39 AHNAK2 H2BC13 BEST1 ALDH1A3 H4C9 CYP4F3 PRKCG H2AC7 TPRG1 PIK3CD H2AC12 BHLHE41 REPS2 CACNG6 CD68 H2BC11 H4C14 H4C1 H1-4 H2AC17 CEACAM1 TAS2R20 CORO7-PAM16 CRPPA GDF15 H3C12 H3C2 JAKMIP3 H2AC11 VSIR H2BC17 MCTP1 C1orf105 H3C4 PKD1L2 COL13A1 ITGAX RIBC2 CDKN2B FAM111B SLC5A1 DUSP5 GPRC5A VPS37D CITED4 EDAR BRME1 CDYL2 PADI1 PER1 PTPRH OSGIN1 GINS2 AOAH OPN1MW SERPINE1 ODAM HBEGF BHLHE40 FGF19 TEX9

Column: 42238_2026_391_MOESM2_ESM.xlsx-DLD1-Unnamed_4
Genes (9): PRSS1 AOAH CYP1A1 ANGPTL4 RIMBP3B UGT1A1 PDK4 S100P DHRS3

Column: 42238_2026_391_MOESM2_ESM.xlsx-DLD1-Unnamed_8
Genes (10): REG4 H4C13 AHRR PDK4 CYP1A1 DHRS3 DAPK2 H2AC13 UGT1A1 ANGPTL4

Column: 42238_2026_391_MOESM2_ESM.xlsx-DLD1-Unnamed_12
Genes (12): DHRS3 TRIM31 ADGRF1 SLC2A12 AHRR CYP1A1 RIMBP3B FGD2 ALDH1A3 DAPK2 ANGPTL4 UGT1A1
